Source: Rummagene, which extracts columns of genes from supplementary tables. Genes are given as human symbols even where the study used another organism, and not in the table's order.

Genes (7): C2, C3, C4A, C5, C6, C7, C9
Column: sj-pdf-1-gsj-10.1177_21925682261511482.pdf-36-C1

Paper: PMC13793107
